Paper: PMC8367378
Gene lists read by software from the paper's tables and supplementary files (Rummagene). Names were converted to human gene symbols, whatever the organism studied; row order is not kept.

Column: Table_3.DOCX-0-Table_S3_qPCR_primers_used_in_this_study; Table_4.xlsx-Table_S4-Unnamed_2
Caption: expression normalized to the expression of 18S rRNA. The qPCR primers are shown in **Supplementary Table 3**  qPCR primers used in this study  Click here for additional data file
Genes (12): ASGR1 ASGR2 CD207 CD209 CLEC4A CLEC4C CLEC4D CLEC4E CLEC4F CLEC4G CLEC4M FCER2

Column: Table_4.xlsx-Table_S4-Unnamed_1
Caption: T, N, M, pathologic stage, gender, age, histological grade, and OS event (Supplementary Tables 6–**17**)  Relationship between CLEC4s mRNA expression and clinical characteristics in HCC  Click here for additional data file
Genes (8): FGFR1 FGFR3 FGFR4 FLT1 FLT4 KDR PDGFRA PDGFRB

Column: fcell-09-681372.nxml--Unnamed_0
Caption: between CLEC4s and immune cell infiltration via the Timer database (see Figure 7 and **Tables 2**)  The cox proportional hazard model of CLEC4s and six tumor-infiltrating immune cells in LIHC (TIMER)B cellCD8+ T cellCD4+ T cellMacrophageNeutrophilDendritic CellCLEC4ACLEC4CCLEC4DCLEC4ECLEC4FCLEC4GASGR1ASGR2FCER2CD207CD209CLEC4M
Genes (6): ASGR1 ASGR2 CD209 CLEC4A CLEC4G CLEC4M

Column: fcell-09-681372.nxml--Unnamed_1
Genes (14): ASGR1 ASGR2 CD207 CD209 CD4 CD8A CLEC4A CLEC4C CLEC4D CLEC4E CLEC4F CLEC4G CLEC4M FCER2
